Paper: PMC3768224
Source: Rummagene, which extracts columns of genes from supplementary tables. Genes are given as human symbols even where the study used another organism, and not in the table's order.

Column: pr4003323_si_009.xls-nobait_1D-gel_protein_report-gene_name
Caption: pr4003323_si_009.xls
Genes (419): A2M, ACACA, ACACB, ACTA2, ACTB, ACTL6A, ACTN4, ADAR, AHNAK, AIFM1, ALB, ALOX12B, ALYREF, ANXA1, ANXA2, ANXA6, API5, APOA1, APOA2, ARF3, ARG1, ARHGDIA, ASAH1, ASF1A, ATP5F1A, ATP5F1B, ATP5PB, ATP5PO, ATXN2L, AZGP1, BACC1, BLMH, BUB3, C1QBP, C3, C4A, CALML3, CALML5, CALR, CANX, CAPRIN1, CAPZA1, CAPZB, CASP14, CAT, CBFB, CBX3, CCAR2, CCT2, CCT3, CCT5, CCT6A, CCT7, CCT8, CDK1, CDKN2AIP, CDSN, CFAP20, CFL1, CLIC1, CLTA, CLTC, CORO1A, CORO1C, CPA4, CPSF1, CSTA, CSTB, CSTF3, CTSA, CTSD, CYB5B, DAAM2, DBT, DCD, DDX17, DDX39A, DDX3X, DDX42, DDX5, DDX6, DHX15, DHX9, DLAT, DMAP1, DSC1, DSC3, DSG1, DSP, ECH1, ECM1, EEF1A1, EEF1B2, EEF1G, EEF2, EFTUD2, EIF2S1, EIF3F, EIF3L, EIF4A1, ELAVL1, ELOB, ENO1, ENY2, ERH, ESYT2, EWSR1, EXOSC2, FABP5, FBF1, FGA, FGB, FKBP4, FLG, FLG2, FLNA, FRG1, FUS, G3BP1, G3BP2, GAPDH, GDI1, GGCT, GGH, GRIA3, GRPEL1, GSDMA, GSTP1, GTF2I, HADHA, HADHB, HAGH, HAL, HBB, HBD, HCFC1, HDAC1, HMGA1, HMGN1, HMGN2, HNRNPA0, HNRNPA1, HNRNPA2B1, HNRNPA3, HNRNPAB, HNRNPC, HNRNPD, HNRNPDL, HNRNPF, HNRNPH1, HNRNPH3, HNRNPK, HNRNPL, HNRNPM, HNRNPR, HNRNPU, HP, HRNR, HSP90AA1, HSP90AB1, HSP90B1, HSPA4, HSPA5, HSPA8, HSPA9, HSPB1, HSPD1, HSPE1, HSPH1, IARS1, IFI16, IGLL5, ILF3, JCHAIN, JUP, KCNAB1, KPLCE, KPNB1, KPRP, KRT1, KRT10, KRT12, KRT13, KRT14, KRT15, KRT16, KRT17, KRT2, KRT23, KRT24, KRT28, KRT3, KRT31, KRT32, KRT33B, KRT34, KRT36, KRT4, KRT5, KRT6A, KRT6B, KRT7, KRT72, KRT76, KRT77, KRT78, KRT79, KRT80, KRT84, KRT85, KRT86, KRT9, LCN1, LCP1, LDHA, LDHB, LMNA, LRPPRC, LSM12, LTF, LYZ, MARCKSL1, MATR3, MCCC1, MCCC2, MCM4, MCM5, MCM6, MCM7, MCRIP1, MDH2, MFAP1, MRPL12, MTREX, NACA, NAPA, NCCRP1, NONO, NPM1, NUCLEOLIN, NUDT21, NUFIP2, PABPC1, PABPC4, PARK7, PARP1, PC, PCBP1, PCCA, PCCB, PCMT1, PCNA, PDHB, PDIA3, PEBP1, PFN1, PGD, PIP, PKM, PKP1, PNP, POF1B, POLDIP3, PPIA, PPIB, PPIH, PRDX1, PRDX2, PRDX3, PRKDC, PRMT1, PRPF19, PRPF31, PRPF6, PRPF8, PRSS1, PRSS3, PSMA1, PSMA2, PSMA4, PSMA6, PSMA7, PSMB1, PSMB2, PSMB5, PSMD14, PSPC1, PTBP1, PUF60, RAB10, RAB11A, RAB1B, RAB5C, RACK1, RAD50, RAN, RANGAP1, RBM14, RBM4, RFC2, RPL11, RPL23, RPL38, RPS10, RPS11, RPS18, RPS19, RPS25, RPS3, RPS4X, RPSA, RUVBL1, RUVBL2, S100A14, S100A16, S100A7, S100A8, S100A9, SARNP, SEC22B, SEMG1, SEMG2, SERBP1, SERPINA12, SERPINB12, SERPINB2, SERPINB3, SET, SF3A1, SF3A2, SF3A3, SF3B1, SF3B2, SF3B3, SF3B4, SF3B6, SFN, SFPQ, SIN3A, SLC25A5, SMU1, SNAP23, SNRNP200, SNRPA, SNRPB, SNRPB2, SNRPC, SNRPD2, SNRPE, SNRPF, SNU13, SPAG9, SPRR3, SPTAN1, SPTBN1, SPTBN2, SRSF1, SRSF2, SRSF4, SRSF9, SSBP1, ST13, STMN1, SUB1, SUMO2, SUPT16H, SUPT6H, SYNCRIP, SYNE2, SYPL1, TADA2B, TAGLN2, TBL1XR1, TCP1, TF, TFAM, TGM1, TGM3, THOC3, THOC6, THOC7, TIMM13, TIMM8B, TMA7, TMEFF1, TMEM109, TOP2A, TP53BP1, TPM2, TPM3, TPR, TPT1, TRIM28, TTN, TUBA1B, TUBB, TUBB1, TUBB4B, TUBB8, TXN, UBB, VCP, VDAC2, VIM, VPS13C, VPS13D, VPS35, VTN, WDR1, WDR82, WTAP, XRCC5, XRCC6, YTHDF3, YWHAB, YWHAE, YWHAH, YWHAQ, YWHAZ

Column: pr4003323_si_013.xls-nobait_2D-shotgun_protein_repor-gene_name
Caption: pr4003323_si_013.xls
Genes (1871): ABCB10, ABCD3, ABCE1, ABCF1, ACACA, ACACB, ACAD9, ACADM, ACADVL, ACD, ACIN1, ACLY, ACP1, ACSL3, ACTB, ACTL6A, ACTN1, ACTN4, ACTR10, ACTR1A, ACTR2, ACTR5, ACTR8, ADA, ADAM10, ADAR, ADNP, ADSL, AFG2A, AFG3L2, AGPS, AHCTF1, AHNAK, AIFM1, AIMP2, AK9, AKAP17A, AKAP8, ALB, ALDH18A1, ALDH5A1, ALDOA, ALDOC, ALKBH5, ALYREF, ANAPC1, ANAPC10, ANAPC2, ANAPC4, ANAPC5, ANAPC7, ANP32A, ANP32B, ANXA1, ANXA6, AP1S1, AP2B1, AP2M1, API5, AQR, ARCN1, ARF3, ARF4, ARF5, ARGLU1, ARHGAP19, ARHGAP30, ARHGAP9, ARHGDIA, ARHGDIB, ARHGEF1, ARHGEF2, ARID1A, ARID2, ARID3B, ARID4A, ARID4B, ARID5B, ARL14, ARL6IP4, ARPC1B, ARPC2, ARPC3, ARPC4, ASF1A, ASH2L, ASPM, ATAD3A, ATAD3C, ATAD5, ATF7, ATIC, ATP1A1, ATP1B3, ATP2A2, ATP2A3, ATP5F1A, ATP5F1B, ATP5F1C, ATP5F1D, ATP5ME, ATP5MF, ATP5MG, ATP5MK, ATP5PB, ATP5PD, ATP5PF, ATP5PO, ATP6V1B2, ATP6V1F, ATXN2L, ATXN7L3, AURKA, AZGP1, AZU1, B2M, BABAM2, BACC1, BAG6, BARD1, BAZ1A, BAZ1B, BCAP31, BCAS2, BCKDHB, BCL11B, BCL7A, BCLAF1, BCOR, BEND5, BLM, BOD1L1, BPTF, BRCA1, BRCC3, BRD2, BRD3, BRD4, BRD7, BRD8, BRK1, BRMS1, BRWD3, BUB3, BUD31, C12orf43, C19orf47, C19orf53, C1QBP, C1orf174, C1orf35, CAAP1, CABIN1, CACNA1A, CAD, CALR, CAMK2B, CAND1, CANX, CAP1, CAPN11, CAPRIN1, CAPZA1, CAPZB, CBFB, CBLL1, CBX3, CBX4, CBX5, CBX8, CCAR1, CCAR2, CCDC124, CCDC47, CCDC59, CCNC, CCNK, CCNT1, CCT2, CCT3, CCT4, CCT5, CCT6A, CCT7, CCT8, CD2BP2, CD3D, CD3E, CDC16, CDC23, CDC26, CDC27, CDC37, CDC40, CDC42, CDC42BPG, CDC5L, CDC73, CDCA2, CDCA5, CDCA7L, CDK1, CDK11B, CDK13, CDK17, CDK2, CDK5RAP3, CDK9, CDKAL1, CDKN2AIP, CDS2, CELF1, CELF2, CENPF, CEP170, CEP290, CEP89, CFAP20, CFL1, CGGBP1, CHAF1A, CHAMP1, CHCHD1, CHD3, CHD4, CHD5, CHD8, CHERP, CHI3L2, CHLSN, CHRAC1, CHTF18, CIRBP, CIRSR, CISD1, CKAP2, CKAP5, CLASP2, CLIC1, CLIP1, CLNS1A, CLP1, CLPB, CLPX, CLTA, CLTB, CLTC, CMAS, CMSS1, CNBP, CNKSR1, CNOT1, CNP, COG4, COPA, COPB1, COPB2, COPE, COPG1, COPS4, CORO1A, CORO1B, CORO1C, CORO7, COTL1, COX4I1, COX7A2, COXFA4, CPSF1, CPSF2, CPSF3, CPSF4, CPSF6, CPSF7, CPT1A, CRMP1, CS, CSDE1, CSE1L, CSNK1E, CSNK2A1, CSNK2A2, CSNK2B, CSTF1, CSTF2, CSTF2T, CSTF3, CTBP1, CTCF, CTNNBL1, CTPS1, CUL5, CUL9, CUX1, CWC15, CWC22, CWC27, CWF19L1, CXCR4, CXXC1, CYC1, CYFIP1, CYFIP2, DAD1, DAP3, DARS1, DAZAP1, DBN1, DBNL, DBT, DCAF13, DCD, DCTN1, DCTN2, DCTN4, DDA1, DDB1, DDB2, DDOST, DDX1, DDX17, DDX18, DDX19A, DDX21, DDX23, DDX24, DDX28, DDX31, DDX39A, DDX39B, DDX3X, DDX41, DDX42, DDX46, DDX47, DDX49, DDX5, DDX50, DDX51, DDX52, DDX55, DDX56, DDX6, DECR1, DEK, DHX15, DHX16, DHX30, DHX33, DHX37, DHX40, DHX8, DHX9, DIDO1, DIMT1, DIS3, DKC1, DLAT, DLD, DLGAP5, DLST, DMAP1, DMKN, DNA2, DNAH10, DNAH9, DNAJA1, DNAJA2, DNAJA3, DNAJB1, DNAJB11, DNAJB14, DNAJB2, DNAJC13, DNAJC19, DNAJC8, DNAJC9, DNLZ, DNM2, DNMT1, DNTTIP1, DOCK1, DOCK2, DPF2, DPM1, DPY30, DPYSL2, DRG1, DSG1, DTX3L, DYNC1H1, DYNC1I2, DYNC1LI1, DYNC1LI2, DYNLL1, DYNLL2, DYNLRB1, DYNLT1, DYRK1A, EBP, ECH1, ECSIT, EDC4, EDF1, EED, EEF1A1, EEF1B2, EEF1D, EEF1G, EEF2, EFTUD2, EHMT1, EIF2A, EIF2AK2, EIF2AK4, EIF2S1, EIF2S2, EIF2S3, EIF3A, EIF3B, EIF3D, EIF3E, EIF3F, EIF3I, EIF3L, EIF3M, EIF4A1, EIF4A2, EIF4A3, EIF4B, EIF4E, EIF4G1, EIF4G2, EIF4H, EIF5B, ELAVL1, ELF1, ELMO1, ELOA, ELOB, ELOC, EMC1, EMC2, EMC8, EMD, EML3, EMSY, ENO1, EP300, EP400, EPB41, EPB41L2, EPC1, EPC2, EPRS1, EPS15L1, ERAL1, ERBIN, ERH, ERI1, ERLIN1, ERLIN2, ESCO2, ESF1, ESYT1, ESYT2, ETFDH, EVL, EWSR1, EXOSC1, EXOSC10, EXOSC2, EXOSC3, EXOSC4, EXOSC5, EXOSC6, EXOSC7, EXOSC8, EXOSC9, EZR, FABP5, FAF2, FAM120A, FANCD2, FANCI, FAR1, FARSA, FARSB, FAU, FBF1, FBL, FBXO28, FCF1, FDFT1, FEN1, FERMT3, FGFR1OP2, FIP1L1, FKBP15, FKBP1A, FKBP8, FLG, FLG2, FLII, FLNA, FLNB, FNBP4, FRG1, FSAF1, FTSJ3, FUBP1, FUBP3, FUS, FXR1, FYB1, FYTTD1, G3BP1, G3BP2, GADD45GIP1, GALNT2, GANAB, GAPDH, GAR1, GART, GATA3, GATAD2A, GATAD2B, GCC2, GDI2, GFPT1, GIGYF2, GIMAP1, GLG1, GLIPR2, GLS, GLUD1, GLYR1, GMPS, GNAI2, GNAI3, GNAQ, GNB1, GNG2, GNG5, GNL2, GNL3, GOLGA3, GOLGB1, GORASP2, GOT2, GPATCH4, GPI, GPKOW, GRPEL1, GRWD1, GSR, GSTP1, GTF2H2, GTF2I, GTF2IRD2, GTF3C1, GTF3C2, GTF3C3, GTF3C4, GTF3C5, GTPBP10, GTPBP4, GTSE1, H1-10, H1-2, H1-3, H1-5, H2AZ1, H2BC12, HADHA, HADHB, HARS1, HAT1, HBB, HBD, HBS1L, HCFC1, HCFC2, HCK, HDAC1, HDAC2, HDGF, HDGFL2, HEATR1, HECTD4, HELLS, HIRA, HIRIP3, HK1, HLA-A, HLA-C, HLCS, HLTF, HMBOX1, HMGA1, HMGB1, HMGB2, HMGN2, HMGXB4, HMMR, HNRNPA0, HNRNPA1, HNRNPA2B1, HNRNPA3, HNRNPAB, HNRNPC, HNRNPD, HNRNPDL, HNRNPF, HNRNPH1, HNRNPH3, HNRNPK, HNRNPL, HNRNPLL, HNRNPM, HNRNPR, HNRNPU, HNRNPUL1, HNRNPUL2, HOMER1, HOMER3, HOOK3, HOXB4, HP1BP3, HRNR, HS2ST1, HSD17B10, HSD17B4, HSP90AA1, HSP90AB1, HSP90B1, HSPA2, HSPA4, HSPA4L, HSPA5, HSPA8, HSPA9, HSPB1, HSPD1, HSPE1, HSPH1, HTATSF1, HUWE1, IARS1, IDH2, IDH3A, IFI16, IGBP1, IGF2BP1, IGF2BP3, IGF2R, IK, IKZF1, IKZF2, ILF2, ILF3, IMMT, IMP4, IMPDH2, INF2, INO80, INO80C, INO80E, INTS1, INTS10, INTS11, INTS12, INTS2, INTS3, INTS4, INTS5, INTS6, INTS7, INTS8, INTS9, IPO4, IPO7, IQGAP1, IQGAP2, IRAG2, IRF2BP2, ISG15, ISG20L2, ISY1, ITGAL, ITGB2, ITM2A, IWS1, JAKMIP2, JAKMIP3, JUND, KANSL1, KANSL2, KANSL3, KARS1, KAT5, KAT7, KAT8, KCNQ4, KCTD18, KDM1A, KDM1B, KDM2A, KDM2B, KGD4, KHDRBS1, KHDRBS3, KHSRP, KIF11, KIF18B, KIF20B, KIF22, KIF23, KIF2A, KIF2B, KIF2C, KIF4A, KIF5B, KIF5C, KIFC1, KIN, KLF12, KLF13, KLHL10, KMT2A, KMT2B, KNOP1, KPNA1, KPNA2, KPNA3, KPNA4, KPNA6, KPNB1, KRI1, KRR1, KRT1, KRT10, KRT14, KRT16, KRT17, KRT18, KRT2, KRT5, KRT6A, KRT6B, KRT6C, KRT74, KRT85, KRT9, KTN1, L3MBTL3, LACTB, LARP1, LARP4, LARS1, LAS1L, LASP1, LCK, LCP1, LDHA, LDHB, LEF1, LETM1, LGALS9, LIG3, LIMA1, LMAN1, LMLN, LMNB1, LMNB2, LMO7, LONP1, LPCAT1, LRPPRC, LRRC59, LRRFIP2, LRWD1, LSM12, LSM14A, LSM2, LSM3, LSM6, LSM7, LUC7L3, LUZP1, LYAR, LYN, LYZ, MACF1, MAD1L1, MAD2L1BP, MAGOH, MANF, MAP1A, MAP1S, MAP4, MAP4K4, MAP7D1, MAPRE1, MAT2A, MAT2B, MATR3, MAZ, MBD4, MBNL1, MBNL2, MBTD1, MCAT, MCCC1, MCCC2, MCM2, MCM3, MCM4, MCM5, MCM6, MCM7, MCRIP1, MCRIP2, MCRS1, MDC1, MDH1, MDH2, MDN1, ME2, MECP2, MED1, MED10, MED11, MED12, MED13, MED14, MED15, MED16, MED17, MED21, MED23, MED24, MED27, MED31, MED4, MED6, MEN1, MEPCE, METTL17, MGA, MIDEAS, MKI67, MLEC, MMGT1, MND1, MOB4, MOCS1, MOGS, MORC2, MOV10, MPG, MRE11, MRGBP, MRM1, MRPL11, MRPL12, MRPL13, MRPL15, MRPL16, MRPL2, MRPL21, MRPL22, MRPL27, MRPL3, MRPL30, MRPL34, MRPL37, MRPL38, MRPL39, MRPL4, MRPL41, MRPL43, MRPL46, MRPL47, MRPL49, MRPL52, MRPL53, MRPL9, MRPS10, MRPS11, MRPS12, MRPS14, MRPS15, MRPS16, MRPS18A, MRPS18B, MRPS2, MRPS22, MRPS23, MRPS24, MRPS25, MRPS26, MRPS27, MRPS28, MRPS31, MRPS33, MRPS34, MRPS35, MRPS5, MRPS6, MRPS7, MRPS9, MSI2, MSL2, MSMO1, MSN, MTA1, MTA2, MTA3, MTCH2, MTDH, MTHFD1, MTHFD1L, MTPAP, MTREX, MUS81, MYBBP1A, MYEF2, MYL12B, MYO15A, MYO18A, MYO18B, MYO7B, NAA38, NACA, NAP1L1, NAP1L4, NAPA, NAPG, NARS1, NASP, NAT10, NBAS, NBN, NCAPD2, NCAPH, NCBP1, NCBP2, NCBP3, NCKAP1L, NCLN, NCOA5, NCOA6, NCOR1, NDUFA5, NDUFA9, NDUFAF1, NDUFB10, NDUFB3, NDUFB4, NDUFS1, NDUFS2, NDUFS3, NDUFS6, NDUFS8, NDUFV1, NDUFV2, NEB, NELFA, NELFB, NELFE, NET1, NF1, NFRKB, NFXL1, NHERF1, NHP2, NIFK, NIPBL, NISCH, NKAP, NKRF, NMT1, NNT, NOC4L, NOL6, NOL7, NOL9, NOM1, NOMO3, NONO, NOP14, NOP2, NOP56, NOP58, NOP9, NPLOC4, NPM1, NPM3, NRF1, NSD1, NSD2, NSD3, NSF, NSMCE4A, NSUN2, NSUN5, NTHL1, NTPCR, NUCB2, NUCLEOLIN, NUDC, NUDCD2, NUDT16L1, NUDT21, NUFIP2, NUMA1, NUP107, NUP153, NUP155, NUP210, NUP50, NUP85, NUP98, NUSAP1, NXF1, OGDH, OGT, ORC1, ORC2, ORC3, OSBPL11, OSBPL3, OSGIN1, P4HB, PA2G4, PABPC1, PABPC4, PABPC5, PABPN1, PAF1, PAFAH1B1, PAFAH1B3, PAICS, PAK1, PALB2, PALM2AKAP2, PARK7, PARN, PARP1, PAXBP1, PAXIP1, PBRM1, PC, PCBP1, PCBP2, PCCA, PCCB, PCF11, PCMT1, PCNA, PCNP, PDCD10, PDCD11, PDF, PDHA1, PDHB, PDHX, PDIA3, PDIA6, PDLIM2, PDLIM7, PDS5A, PDS5B, PELP1, PES1, PFDN2, PFDN6, PFKP, PFN1, PGAM1, PGAM2, PGAM5, PGK1, PHB1, PHB2, PHC2, PHF2, PHF20, PHF3, PHF5A, PHF6, PHF8, PHGDH, PHRF1, PICALM, PIK3CD, PIP, PITRM1, PKM, PLAA, PLEKHA5, PLK1, PLRG1, PLS1, PML, PNISR, PNKP, PNN, PNP, PNPT1, POGZ, POLA1, POLA2, POLB, POLDIP2, POLDIP3, POLE3, POLR1A, POLR1B, POLR1C, POLR1E, POLR1G, POLR2A, POLR2B, POLR2E, POLR2L, POLRMT, POP1, POP4, POP5, POR, POTEF, PPHLN1, PPIA, PPIB, PPIG, PPIH, PPIL2, PPP1CA, PPP1CB, PPP1CC, PPP1R10, PPP1R12A, PPP1R18, PPP1R8, PPP2CA, PPP2CB, PPP2R1A, PPP2R1B, PPP2R2A, PPP4R2, PPT1, PPWD1, PQBP1, PRADC1, PRAF2, PRC1, PRDX1, PRDX3, PREB, PRIM2, PRKAA1, PRKACA, PRKACG, PRKAR1A, PRKCSH, PRKDC, PRMT1, PRP4K, PRPF19, PRPF3, PRPF31, PRPF38A, PRPF4, PRPF40A, PRPF6, PRPF8, PRRC2A, PRRC2C, PRSS1, PRSS3, PRTN3, PSIP1, PSMA1, PSMA2, PSMA3, PSMA4, PSMA5, PSMA6, PSMA7, PSMB1, PSMB3, PSMB4, PSMB5, PSMB6, PSMC1, PSMC2, PSMC4, PSMC5, PSMC6, PSMD1, PSMD11, PSMD12, PSMD14, PSMD2, PSMD3, PSMD7, PSME1, PSME2, PSME3, PSPC1, PSRC1, PTBP1, PTCD3, PTGES3, PTPN1, PTPRC, PTPRU, PTRH2, PUF60, PUM2, PWP2, PYCR1, PYCR2, RAB11B, RAB14, RAB18, RAB1A, RAB2A, RAB6A, RAB7A, RAB8B, RAC1, RAC2, RACK1, RAD18, RAD21, RAD50, RAD52, RAE1, RALA, RALGAPA2, RALY, RAN, RANBP1, RANBP2, RANGAP1, RAP1B, RAP1GDS1, RARS1, RASA2, RASAL3, RAVER1, RB1, RBBP4, RBBP5, RBBP6, RBBP7, RBM10, RBM12B, RBM14, RBM15, RBM17, RBM25, RBM26, RBM27, RBM28, RBM3, RBM33, RBM34, RBM39, RBM4, RBM42, RBM5, RBM6, RBM7, RBMS1, RBMX, RBPJ, RCC1, RCC2, RCHY1, RCOR1, RCOR3, RECQL5, RFC1, RFC2, RFC3, RFC4, RFC5, RFX1, RFX5, RGPD3, RHEB, RHOG, RHOT2, RIF1, RING1, RIOX2, RMI1, RMP64, RNF123, RNF168, RNF2, RNF20, RNF40, RNMT, RNPS1, RP9, RPA1, RPA2, RPA3, RPL10, RPL11, RPL12, RPL13, RPL14, RPL17, RPL18, RPL19, RPL21, RPL22, RPL23, RPL23A, RPL24, RPL26, RPL27, RPL27A, RPL29, RPL3, RPL31, RPL35, RPL36A, RPL36AL, RPL37A, RPL38, RPL39, RPL4, RPL6, RPL7L1, RPL8, RPLP2, RPN1, RPN2, RPP30, RPP38, RPP40, RPRD1B, RPRD2, RPS10, RPS11, RPS12, RPS13, RPS14, RPS15, RPS15A, RPS16, RPS17, RPS18, RPS19, RPS2, RPS20, RPS23, RPS24, RPS25, RPS26, RPS27, RPS27L, RPS28, RPS29, RPS3, RPS3A, RPS4X, RPS4Y1, RPS5, RPS6, RPS7, RPS8, RPS9, RPSA, RRBP1, RRP1, RRP12, RRP1B, RRP36, RRP7A, RRP9, RSBN1, RSBN1L, RSL1D1, RSRC1, RTCB, RTF1, RTRAF, RUNX1, RUVBL1, RUVBL2, RYR3, S100A7, S100A8, S100A9, SACM1L, SAFB, SAFB2, SAMD1, SAP130, SAP30, SAP30BP, SAP30L, SARNP, SART1, SART3, SATB1, SCAF11, SCAF4, SCAMP1, SCAMP3, SCCPDH, SCML2, SDAD1, SDHA, SEC22B, SEC23A, SEC24C, SEC61B, SEC63, SELENOH, SENP3, SERBP1, SERPINB3, SET, SETD1A, SETD2, SF1, SF3A1, SF3A2, SF3A3, SF3B1, SF3B2, SF3B3, SF3B4, SF3B5, SF3B6, SFPQ, SFSWAP, SFXN1, SFXN3, SGTA, SHKBP1, SIN3A, SINHCAF, SIRT6, SIX6, SKP1, SLAIN2, SLC16A1, SLC25A1, SLC25A11, SLC25A12, SLC25A18, SLC25A25, SLC25A3, SLC25A5, SLC25A6, SLC2A1, SLC3A2, SLC4A1AP, SLC7A5, SLIRP, SLTM, SLU7, SLX9, SMARCA1, SMARCA2, SMARCA4, SMARCA5, SMARCAL1, SMARCB1, SMARCC1, SMARCC2, SMARCD1, SMARCD2, SMARCE1, SMC1A, SMC2, SMC3, SMC4, SMC5, SMC6, SMCHD1, SMNDC1, SMU1, SNAP23, SNAP29, SND1, SNRNP200, SNRNP27, SNRNP40, SNRNP70, SNRPA, SNRPA1, SNRPB, SNRPB2, SNRPC, SNRPD1, SNRPD2, SNRPD3, SNRPE, SNU13, SNW1, SNX12, SNX3, SOD1, SON, SP1, SP2, SP3, SP4, SPAG5, SPATA31G1, SPEN, SPIN1, SPINDOC, SPTAN1, SPTB, SPTBN1, SPTBN2, SPTBN4, SPTBN5, SPTY2D1, SQOR, SRCAP, SREK1, SRFBP1, SRP14, SRP54, SRP68, SRP72, SRP9, SRPK1, SRPRB, SRRM1, SRRM2, SRRT, SRSF1, SRSF10, SRSF11, SRSF12, SRSF2, SRSF3, SRSF5, SRSF6, SRSF7, SRSF9, SS18, SSB, SSBP1, SSR1, SSR3, SSR4, SSRP1, SSU72, ST13, STAG1, STAG2, STARD9, STAU1, STIM1, STIP1, STK24, STK38, STMN1, STOML2, STRAP, STRBP, STRN, STRN3, STRN4, STT3B, STX12, STX7, SUB1, SUDS3, SUGP1, SUGP2, SUMO1, SUMO2, SUN2, SUPT16H, SUPT20H, SUPT4H1, SUPT5H, SUPV3L1, SUZ12, SYMPK, SYNCRIP, SYNE1, SYNE2, SYPL1, SYTL2, TAF1, TAF10, TAF12, TAF15, TAF2, TAF3, TAF4, TAF5, TAF5L, TAF6, TAF7, TAF9, TAGLN2, TAL1, TAP2, TARDBP, TBC1D4, TBC1D5, TBL1X, TBL1XR1, TBL3, TBP, TCEA1, TCERG1, TCF7, TCOF1, TCP1, TECR, TERF1, TERF2, TERF2IP, TEX10, TFAM, TFAP4, TFIP11, TFRC, THAP11, THAP4, THOC1, THOC2, THOC3, THOC5, THOC6, THOC7, THRAP3, THYN1, TIA1, TIAL1, TIMM13, TIMM50, TIMM8A, TIMM8B, TIMM9, TINF2, TKT, TLE1, TLN1, TM9SF3, TMA7, TMED10, TMED4, TMEM179B, TMEM214, TMEM33, TMF1, TMPO, TMX1, TOE1, TOP1, TOP2A, TOP2B, TOP3A, TOPBP1, TOR1AIP1, TOX4, TP53BP1, TPD52, TPI1, TPM1, TPM3, TPM4, TPR, TPX2, TRA2A, TRA2B, TRAF3IP3, TRAP1, TRIM28, TRIP12, TRIR, TRMT10C, TRMT112, TRMT2A, TRRAP, TSLIG2, TSLIG3A, TSLIG3B, TSN, TSSC4, TTC1, TTF2, TTN, TUBA1A, TUBA1B, TUBAL3, TUBB, TUBB4A, TUBB4B, TUBG1, TUBGCP2, TUBGCP3, TUFM, TXLNA, U2AF1, U2AF2, U2SURP, UACA, UBA1, UBA52, UBAP2L, UBE2I, UBE2S, UBL5, UBN1, UBQLN4, UBR2, UBR4, UBTF, UCHL5, UFD1, UFL1, UHRF1, UIMC1, UNG, UPF1, UQCRC1, UQCRC2, URB1, URB2, USP10, USP14, USP36, USP39, USP42, USP48, USP7, USP9Y, UTP14A, UTP18, UTP20, UTRN, UTY, VAMP2, VAPA, VARS1, VAT1, VCP, VDAC1, VDAC2, VDAC3, VEZF1, VIM, VIRMA, VPS13A, VPS26A, VPS29, VPS35, VPS72, VRK1, VRK3, WAC, WAPL, WASF2, WASHC2A, WBP11, WDFY3, WDHD1, WDR1, WDR18, WDR3, WDR33, WDR36, WDR48, WDR5, WDR74, WDR76, WDR82, WEE1, WRAP53, WRNIP1, WTAP, WWP2, XAB2, XPC, XPO1, XPO7, XRCC1, XRCC5, XRCC6, XRN1, XRN2, YARS1, YBX1, YBX3, YEATS2, YEATS4, YIPF3, YLPM1, YME1L1, YWHAB, YWHAE, YWHAG, YWHAH, YWHAQ, YWHAZ, YY1, ZAP70, ZBED1, ZBTB21, ZBTB4, ZBTB48, ZBTB9, ZC3H11A, ZC3H13, ZC3H14, ZC3H15, ZC3H18, ZC3H4, ZC3HAV1, ZC3HC1, ZCCHC10, ZCCHC17, ZCCHC8, ZFC3H1, ZFP91, ZFR, ZFX, ZKSCAN8, ZMYM2, ZMYM3, ZMYM4, ZMYND8, ZNF146, ZNF148, ZNF207, ZNF217, ZNF219, ZNF275, ZNF326, ZNF346, ZNF362, ZNF384, ZNF428, ZNF512, ZNF512B, ZNF579, ZNF592, ZNF598, ZNF638, ZNF668, ZNF687, ZNF696, ZNF706, ZNF830, ZNF85, ZNHIT6, ZSCAN25, ZW10, ZZEF1, ZZZ3
